Paper: PMC9158509
Source: Rummagene, which extracts columns of genes from supplementary tables. Genes are given as human symbols even where the study used another organism, and not in the table's order.

Column: v1.xml-Table_1-Target
Genes (13): BPI TNFSF18 TNF ZAP70 KEAP1 CKAP2 MMP8 NAMPT CXCL11 SERPINA5 MMP3 GDNF CD244

Column: v1.xml-Table_1-Nearest_gene
Genes (10): TTR APOL1 ADH1B FCRL2 ACKR1 HPX APOE CXCR6 GALNT7 F12
